Paper: PMC8763095
Gene lists read by software from the paper's tables and supplementary files (Rummagene). Names were converted to human gene symbols, whatever the organism studied; row order is not kept.

Column: msab294.nxml--Nearest_Gene
Caption: each of the four inferred ancestry components in our data set (fig. 4 and **table 1**)  Top Ten Most Differentiated SNPs from Each of the Ancestry-Specific ScansSLC45A2SLC24A5HERC2BNC2ATAD3CR3HDM1MCM6NFASCTLR1ABCC11LONP2TARBP1LOC100507053FADS1POU2F3SLC37A1OPCMLFBN2KLK5LINC00871LINC01507LINC01227LINC00641GRIN2BGATA3GOLGA8BCSMD1PRDM2TMTC1SLC39A4ADAMTS2FAM189A1TTLL10LOC100133461PAFAH1B1VAV2THBS2RNF135HMP19
Genes (33): FBN2 FADS1 PRDM2 LONP2 OPCML TMTC1 BNC2 NSG2 SLC45A2 RNF135 HERC2 CSMD1 SLC39A4 VAV2 KLK5 R3HDM1 SLC24A5 ENTREP2 THBS2 GRIN2B ADAMTS2 PAFAH1B1 SLC37A1 NFASC ATAD3C TLR1 POU2F3 MCM6 TTLL10 GOLGA8B GATA3 TARBP1 ABCC11
